Paper: PMC13539317
Source: Rummagene, which extracts columns of genes from supplementary tables. Genes are given as human symbols even where the study used another organism, and not in the table's order.

Column: mmc2.xlsx-Primer_list-Unnamed_2
Genes (28): ACTA2 BMAL1 BMAL2 CCN4 CLOCK COL1A1 CRY1 CTSK CXCL12 FAP FGF2 GAPDH IGF1 IL1A IL6 LHX8 LOXL2 MMP9 NFIL3 PCNA PDGFA PER1 PER2 POSTN RORA RORC TGFB1 TNF

Column: mmc2.xlsx-Figure_3A-E_G-Unnamed_2
Genes (684): A4GNT ABCG8 ABHD14A-ACY1 ACAT2 ACE2 ACKR3 ACRV1 ACSM1 ADAMTS2 ADAMTS20 ADAMTSL2 ADARB1 ADARB2 ADGRD2 AEBP1 AFP ALDH6A1 ALG13 ALK ALOX12 ALX3 AMOT ANKDD1A ANKRD2 ANKRD30B ANO3 ANO8 ANOS1 AP1S2 AP3S1 APBA3 APCDD1 APOC1 APOL4 AQP10 ARF3 ARHGAP28 ARHGEF4 ARPP19 ASGR1 ASIC1 ASS1 ATP2B3 ATP5F1D ATP5MF-PTCD1 ATP6V1F ATP8B4 ATP9A AUNIP B4GALNT1 B9D2 BAG2 BDKRB2 BEX4 BICC1 BLNK BLZF1 BMX BNIP3L BPIFC C10orf95 C11orf87 C12orf57 C17orf100 C17orf114 C1orf105 C1orf115 C4BPA C4orf51 CABP1 CACNA1H CACNG8 CACTIN CAPZA1 CASQ2 CASR CBX3 CCDC124 CCDC144A CCDC28B CCDC73 CCDC80 CCDC83 CCDC88B CCL28 CCN4 CD180 CD200 CD209 CD52 CD59 CD86 CD8B CDC27 CDC42BPG CDC5L CDH20 CDH5 CDH9 CDK14 CDK16 CDK2AP1 CDX1 CEACAM7 CEBPZ CENPT CEP192 CEP295NL CEP68 CFAP300 CHAT CHCHD2 CHFR CHMP4B CHRDL2 CHRFAM7A CHRNA4 CHST8 CIB4 CLEC4F CLEC7A CMC4 CNGB1 CNTN2 COBL COL1A2 COL27A1 COL4A3 COL4A5 COLEC11 COMMD9 COPE COX4I1 COX6B2 CPED1 CPNE7 CRACR2A CRMP1 CRTAC1 CSMD3 CST9 CTNNA2 CTSH CTXN1 CUL3 CWH43 CYP1A2 CYP2C18 CYP4F8 DAPL1 DAZL DCLK1 DCTN6 DDX3Y DEFB104B DERL3 DGKD DLG5 DLST DNAAF9 DNAJC2 DNALI1 DNASE1L2 DOCK11 DOCK2 DOHH DOK2 DPEP1 DPH1 DR1 DRD3 DRD5 DSTN DTD1 DTNA DUSP8 DYNC1I2 DYNLT3 EBF1 EBF3 EDARADD EDN1 EDNRA EEF1B2 EFNA2 EIF2B4 EIF2S2 EIF3G EIF3I ELOB ELOF1 EML3 ENO1 ENOSF1 ENTREP2 ENY2 EOLA1 EVI2A EXOSC9 FABP12 FAM110D FAM120B FAM156A FAM178B FAM194C FAM50A FBXO36 FBXW9 FCRL2 FFAR2 FGB FGL2 FMNL1 FMO1 FNDC4 FOXB1 FOXO6 FOXS1 FREM3 FRG1 FXYD6 FYB1 GABRQ GABRR2 GALNTL5 GATA5 GGN GGTA1 GIP GJA9 GJC1 GLB1L2 GLRX GLRX2 GLS2 GNAI3 GNAT1 GNG8 GOLT1B GPA33 GPR132 GPR63 GPX8 GRAPL GRIK5 GRIN2B GRK3 GRPR GUCY2F GYPA H3-3B HAPLN3 HAT1 HDGFL2 HDIP1 HEATR6 HEPACAM HHLA2 HIGD1B HLA-DRA HMGB3 HNRNPH3 HNRNPM HOATZ HOGA1 HOXC10 HOXC12 HOXC9 HOXD4 HR HRH3 HSD17B13 HSD17B14 HUWE1 IDH3G IFT81 IGF1 IGFL3 IGFN1 IGSF1 IHH IK IL23A IL33R ILKAP IMP3 IMPG1 INPP5A INSRR IRAK2 IRF3 IRF9 ISM2 ITGB1BP2 ITIH4 IZUMO2 JAK3 KASH5 KAT8 KCNE3 KCNH6 KCNK15 KCNMB4 KCNT2 KCTD12 KCTD15 KDELR1 KDM5B KGD4 KIAA0319 KIAA1191 KLHL13 KLHL6 KRT1 KRT31 KRT33B KRT36 KRT77 KXD1 L3MBTL4 LAMA4 LCE3B LCP2 LCT LHX3 LHX6 LIPF LLPH LMNTD1 LMO3 LMOD3 LOC107987423 LRGUK LRP2 LRRC10B LRRC49 LRRC7 LUZP4 MAB21L2 MAG MAGEA10 MAGEB10 MAGEH1 MAGOHB MAK MANBAL MAPRE3 MATN3 MEA1 MEST METTL1 METTL9 MEX3D MICU3 MMP1 MMP17 MMP3 MORF4L1 MRPL34 MRPL43 MRPL51 MSANTD1 MSL3 MSR1 MSTO1 MT1G MT2A MTLN MTMR7 MTRES1 MUC5AC MYCBP2 MYL12B MYL6 MYO3B NAA25 NAALADL2 NANOG NAP1L5 NAV3 NDUFA5 NDUFAB1 NDUFAF5 NDUFB7 NDUFC2 NEK5 NELFCD NFE2 NGB NHS NKX1-2 NNAT NOP2 NOP58 NPHP3 NRGN NRL NSFL1C NTRK1 NUDT10 NUTF2 NXNL1 OAT OGN OLFM4 OR10S1 OR2M4 OR51B5 OR51M1 OR5B2 P2RY10 PABPN1 PACSIN1 PAFAH1B1 PALMD PANK2 PARP2 PARVG PCDHA9 PCID2 PCMT1 PCSK9 PDCD10 PDE10A PDE4D PDE6H PDE7B PDE8B PDGFRB PEBP4 PFN1 PGRMC2 PHF5A PIEZO2 PIGW PIK3CG PIWIL1 PKM PLCB1 PLEKHA8 PLEKHG6 PLEKHH3 PLEKHM1 PLG PLP2 PMM1 PNMA8A PNPLA5 POLD1 POLI POLR2B POLR2E POMP POTEE POTEF POU5F1B PPAT PPIAL4F PPP2CA PPP2CB PRDM12 PRKAG3 PROC PROSER3 PRPF38B PSD PSG4 PSG8 PSMB1 PSMC6 PTGDR PTGES3L-AARSD1 PTPRO PXDNL PYROXD1 RAB15 RALA RAP1GAP2 RAP2C RASA4 RASSF7 RBM44 RBMS3 RBMXL2 RBX1 RDH11 RDH16 RECQL RHOA RHOXF1 RIF1 RIIAD1 RIMS1 RIPOR1 RLIG1 RNF146 RNF7 ROBO4 RORB ROS1 RPA4 RPGRIP1 RPL19 RPL22 RPL23 RPL27 RPL6 RPLP0 RPS15 RPS19 RPS25 RPS5 RRP8 RSPH4A RTKN2 RTP5 RTRAF SAMD10 SAMD3 SARS2 SATB2 SBDS SCARA5 SCGB1A1 SCIMP SCT SDK1 SDR9C7 SEC14L1 SEM1 SEMA5B SEPTIN7 SERPINA5 SERTAD4 SESN2 SFRP5 SGIP1 SH2B3 SH2D1A SH2D5 SH3BGRL SHBG SHF SIRT6 SLC25A23 SLC25A5 SLC35D1 SLC41A2 SLC43A1 SLC44A5 SLC47A2 SLITRK1 SMAD4 SMG5 SMIM10 SMIM8 SNAI3 SNCA SNRPB SNRPD3 SNU13 SNX11 SPACA4 SPAG6 SPARC SPCS2 SPIN2A SPINK2 SPOCK1 SPP2 SPRR2A SPRR2B SPRY3 SPTBN5 SRMS SRPX2 SRY ST6GALNAC3 ST8SIA1 ST8SIA4 STAB1 STBD1 STON1-GTF2A1L STRAP SUB1 SULT1E1 SYT13 TBC1D3 TBC1D3C TBC1D8B TCEAL4 TCEAL5 TDRD10 TENM1 TENM2 TET1 TGM5 THEMIS THOC6 TICAM1 TLR2 TM2D1 TMBIM4 TMCC2 TMED2 TMED7 TMEM130 TMEM179 TMEM221 TMEM47 TMOD4 TNFRSF12A TNFRSF4 TNFRSF9 TNFSF11 TNFSF18 TNFSF9 TNNI2 TNNT3 TOP2B TOPAZ1 TP73 TPM2 TPO TREM1 TRIM11 TRIM28 TRMT5 TSC2 TTC29 TTYH3 TUBA3E TUBGCP2 TXNL1 TYRP1 U2AF2 UBA2 UBA5 UBE2Q2 UBE2QL1 UBE2W UBQLN2 UCN2 UGT3A2 ULK1 UNC13A UPK1B USE1 USHBP1 UTP25 UTP3 VPS26A VTN VWA3B WDR41 WDR44 WNT16 WNT3A WNT7B XIAP YBX1 YLPM1 YWHAE YWHAH ZACN ZBP1 ZC3H14 ZC3H15 ZFYVE16 ZHX1-C8orf76 ZIM2 ZNF134 ZNF175 ZNF22 ZNF395 ZNF419 ZNF552 ZNF575 ZNF716 ZNF729 ZNF800 ZNF835 ZNHIT1 ZPR1

Column: mmc2.xlsx-Figure_3A-E_G-Unnamed_11
Genes (482): ACKR1 ACTL6A ACTN3 ADAM21 ADAM9 ADRA1B AFMID ALOX15 ANP32A ARF1 ARPC4-TTLL3 ARPC5L ARRDC5 ARSJ ART3 ART5 ATG12 ATL1 ATM ATOX1 ATP5MG ATP5PF BANK1 BCAP31 BHLHA15 BICD1 BLCAP BPGM BRD7 BTG4 BUD13 C10orf67 C11orf52 C1D C1orf35 C4orf46 C7orf25 C8A CABP1 CACNA1A CACNA1E CALCB CALM2 CAPN10 CAPN13 CBX2 CCAR2 CCDC12 CCDC185 CCDC197 CD151 CD163L1 CD177 CD300C CD34 CDC40 CDKN2D CEBPG CFAP46 CFAP77 CGB1 CHCHD1 CHML CHST9 CIBAR1 CILP2 CIMAP1D CLDN3 CLDN4 CLEC18A CNN3 COL22A1 COMMD6 COPS4 CORIN COX17 COX5A COXFA4 CPLX4 CSAD CST1 CST9 CSTF2T CTU2 CUZD1 CYP4Z1 DACT1 DAND5 DAZAP2 DCAF13 DCDC1 DDIT4 DDIT4L DDX46 DHRS7C DIO2 DLC1 DMBX1 DMRT1 DNAH3 DNAJB8 DNAJC13 DUS4L-BCAP29 DZIP1L E4F1 EDARADD EIF4E ELOC EMB ERCC6L ETAA1 ETFRF1 EWSR1 F2 FAHD1 FAM110C FAM177A1 FAM90A24 FANCA FAR1 FCGR3B FEM1A FGF7 FGFBP1 FIGLA FNDC7 FNTA FOXE3 FREM2 FRMD7 FSIP1 FUNDC2 GARIN5B GDI1 GET1-SH3BGR GGTLC1 GLRX5 GNAO1 GNL3 GOLGA6L25 GPD1 GPR142 GPRIN2 GRXCR2 GTF2A1L H2AC20 H2BC12 H2BC4 HASPIN HAVCR2 HINT1 HMGN4 HNRNPA0 HNRNPCL1 HNRNPCL2 HOXC6 HSPB2 HUNK IFI16 IFIT1B IFNA1 ILF2 IMP3 ING1 INSM2 ISLR2 ITGAD KCMF1 KCNA3 KCNG4 KCNH5 KCNIP4 KIAA1143 KIAA1586 KLHL10 KRABD5 KRT25 KRT26 KRT28 KRT3 KTI12 KY LBX1 LCTL LFNG LIME1 LIPF LOC102723451 LONP1 LRP12 LRRC15 LRRC71 LRRC8C LRRN3 LRTM2 MAGEE1 MALRD1 MAP3K20 MAPK15 MARCKS MBD3L5 MED21 MED27 MFAP5 MFRP MIA2 MIEN1 MISP3 MLIP MMP13 MMP9 MNS1 MOAP1 MOB2 MOG MPLKIP MPP3 MRPL14 MRPL16 MRPL21 MRPL36 MRPL38 MRPL50 MRPL54 MRPS18C MRPS22 MYH7 MYO7A NAA38 NANOS3 NAP1L3 NAP1L5 NCAM2 NDUFA11 NDUFA9 NDUFAF2 NDUFB11 NDUFS5 NDUFV1 NHLRC1 NKX2-5 NLGN3 NLGN4X NME2 NOL12 NOL8 NOM1 NOP10 NOTCH4 NPIPA7 NPIPB12 NPM1 NPM3 NPY4R NR1I2 NR2E3 NR2F2 NSG2 NTF4 NTRK1 NUDCD2 NUDT16L1 NUP35 OCSTAMP ODR4 OOSP4A OR2H2 OR4D1 OR52W1 OR7A5 OSCAR OTUB1 OVCH1 OXER1 PABIR2 PCDH18 PCDH8 PCDHA10 PCDHB9 PCDHGA8 PCNT PDHA2 PDSS1 PDZD9 PLAAT2 PLD4 PLEKHN1 PMF1 PNMA1 POLG POLR2K POLR2L POTEM POU2AF3 PPIA PPIAL4D PPIH PPP2R2D PRELID1 PROSER2 PRR9 PSMB6 PSMD12 PSMD13 PSMD6 PSMG3 PTPN2 PTPN7 PTRH2 RAC1 RAMAC RARS2 RASSF9 RBM4B RELN RFNG RFX6 RMP64 RNASE1 RNF115 RNF2 RNPS1 RPL15 RPL23A RPL26 RPL27A RPL36AL RPL4 RPL7A RPL9 RPLP1 RPLP2 RPS14 RPS17 RPS2 RPS23 RPS24 RPS26 RPS27A RPS4X RPS8 RPSA RPUSD2 RRAGA RRP1 RTCA RTL3 S100A11 S100A6 SAP18 SARNP SCAF8 SCAND1 SCNM1 SDHAF3 SEC13 SELP SEPHS2 SERPINF2 SF3B4 SF3B5 SFI1 SFTPC SGF29 SH3BP5L SHLD1 SIGLEC11 SIVA1 SIX3 SLC26A6 SLC26A7 SLC51A SLC6A20 SLC9B2 SLFN12L SLIT2 SLX9 SMDT1 SMIM32 SNX32 SOD1 SON SPEM1 SPEM2 SPNS3 SPRN SPTY2D1 SREK1IP1 SRGAP1 SRSF2 SSB SSNA1 SSTR5 ST18 STPG4 STRA8 STX5 SWSAP1 TAGLN2 TAS2R1 TAS2R38 TAS2R46 TCAF2 TCEAL1 TCF15 TCTN2 TEX29 TEX30 TEX36 THUMPD2 TIMM17A TIMM29 TLL1 TM2D1 TM6SF1 TMED3 TMED9 TMEFF2 TMEM11 TMEM191C TMEM196 TMEM208 TMEM81 TOMM5 TPM3 TPP2 TPRKB TRAPPC1 TRAPPC4 TRARG1 TREX2 TRIAP1 TRIML1 TRPC3 TTC16 TTLL7 TTLL8 TTPA TUBA1C TXN TXNL4A UBA3 UBE2N UBE2V2 UBQLN1 UFSP1 UMODL1 UQCR10 UQCRB UQCRFS1 VARS2 VEGFC VGLL3 VWA5B2 WDPCP WDR20 WDR93 WNT10A XKR4 XKR6 YARS2 YTHDF2 YWHAG YWHAQ ZAR1L ZCCHC18 ZFP28 ZFP82 ZGPAT ZMYND19 ZNF23 ZNF281 ZNF394 ZNF485 ZNF524 ZNF567 ZNF705D ZNF707 ZNF84 ZNF98 ZNRD2 ZRSR2
